Paper: PMC11878653
Gene lists read by software from the paper's tables and supplementary files (Rummagene). Names were converted to human gene symbols, whatever the organism studied; row order is not kept.

Column: v1.xml-Table_2-Gene_ID
Genes (58): STAT6 HLA-E JAK2 MYD88 THBS1 TNFRSF14 A2M STAT2 APOE ATG7 CD59 TNFSF10 C3 CD44 PSMB8 HLA-DMA TAPBP IL13RA1 HLA-DRA TNFRSF1A CHUK CD74 FN1 CYLD JAK1 TNFAIP3 HLA-A ENG ITGA1 SBNO2 ARID5A SMAD3 COL4A1 C1S MX1 AMBP IFNAR2 BAX IKBKB CD276 NFKB2 FYN NFATC2 STAT3 STAT1 IL4R ITGB1 IFIH1 SERPING1 HLA-B CASP8 GAPDH CD47 HLA-DRB3 MAPKAPK2 C1R PSMB9 ICAM3

Column: v1.xml-Table_3-Gene_Symbol
Genes (36): COL4A1 STAT3 IL32 PSMB8 CD44 ITGB1 CASP8 NFKBIA IL4R TAPBP HLA-E CD47 HLA-C CD74 STAT6 CYLD CD59 MYD88 MAPKAPK2 FYN HLA-DRB3 TNFAIP3 ETS1 BCL2L1 THBS1 BCL6 JAK1 BAX IFITM2 PSMB9 ACTB SBNO2 ARID5A NFKB2 IFNAR2 TNFRSF14
